Paper: PMC9380306
Gene lists read by software from the paper's tables and supplementary files (Rummagene). Names were converted to human gene symbols, whatever the organism studied; row order is not kept.

Column: 12859_2022_4871_MOESM1_ESM.xlsx-Table_S1-Suppressors
Caption: of AKR family genes may enhance the sensitivity to gastric cancer drugs (Additional file **1**)  Additional file 1. The list of suppressors and inducers for AKR1B10, AKR1C3, ANXA10 and ZNF165
Genes (18): SH3GL3, DUSP5, AKR1B10, SLC16A3, ULBP2, ZFP82, ANXA10, PMAIP1, UBASH3B, MACROD2, RFX8, RARRES1, MAGEC1, NLRP2, TNFAIP3, THY1, ADA, PPP1R9A

Column: 12859_2022_4871_MOESM1_ESM.xlsx-Table_S1-Unnamed_2
Caption: of AKR family genes may enhance the sensitivity to gastric cancer drugs (Additional file **1**)  Additional file 1. The list of suppressors and inducers for AKR1B10, AKR1C3, ANXA10 and ZNF165
Genes (18): IRX2, SLC16A6, MPP1, MT1E, AKR1C3, GLDC, MOB3B, FAM133A, CCL3, APOC1, F12, UBE2L6, PPP1R14C, CCNE2, TCEAL3, SLC36A4, GTSF1, RCAN1

Column: 12859_2022_4871_MOESM1_ESM.xlsx-Table_S1-Inducers
Caption: of AKR family genes may enhance the sensitivity to gastric cancer drugs (Additional file **1**)  Additional file 1. The list of suppressors and inducers for AKR1B10, AKR1C3, ANXA10 and ZNF165
Genes (7): ANXA10, TMEM154, ELL2, ARL14, MMP1, ASPH, FAM241A

Column: 12859_2022_4871_MOESM1_ESM.xlsx-Table_S1-Unnamed_4
Caption: of AKR family genes may enhance the sensitivity to gastric cancer drugs (Additional file **1**)  Additional file 1. The list of suppressors and inducers for AKR1B10, AKR1C3, ANXA10 and ZNF165
Genes (43): TMEM156, TFF2, GJB1, CFH, TNIK, COL18A1, AK4, RARRES1, GATA3, MFAP5, HEPACAM2, CAVIN3, COPZ2, NR2F1, CAPN8, C12orf75, IRAG2, ARL14, FABP4, CCDC28B, RFX8, APOC1, SERPINB9, TFF3, ALDH3A1, H1-2, HOXB2, HOXC4, GALNT14, GBP2, CA9, TPM2, IFI27L2, RARRES2, FOXA1, SUCNR1, AKR1C1, CLIC3, TMEM216, MTCL1, MME, SKAP1, SLC2A1

Column: 12859_2022_4871_MOESM1_ESM.xlsx-Table_S1-Unnamed_5
Caption: of AKR family genes may enhance the sensitivity to gastric cancer drugs (Additional file **1**)  Additional file 1. The list of suppressors and inducers for AKR1B10, AKR1C3, ANXA10 and ZNF165
Genes (12): F11R, CST6, KDF1, KRTCAP3, BSPRY, MAPK13, ZNF165, FOLR1, EPCAM, LAMB3, CLDN4, JAG2

Column: 12859_2022_4871_MOESM1_ESM.xlsx-Table_S1-Unnamed_6
Caption: of AKR family genes may enhance the sensitivity to gastric cancer drugs (Additional file **1**)  Additional file 1. The list of suppressors and inducers for AKR1B10, AKR1C3, ANXA10 and ZNF165
Genes (38): TMEM51, H2BC12, TSPAN1, PLBD1, KISS1, KIF21A, BAG2, SOCS2, CYP24A1, CD83, CST6, BEX5, ZHX2, ICA1, FAM149A, SERPINB5, ANXA3, SYNE4, MAP7, PXDN, KRT34, AVPI1, GAS2L3, EEF1A2, CLMB, LEMD1, GOLT1A, HERC5, EPCAM, SNX9, MAGED1, LTB, CABYR, ZSCAN31, DUSP5, MT1E, EFNA1, KRT8

Column: 12859_2022_Article_4871.nxml--Genes
Caption: drugs were considered as common markers that predict responses to anti-gastric cancer drugs. Table **5**  Evidences of the identified gastric cancer drug markersAKR1C1ZG16B1CRYABZNF204PC1QL1TMEM139PEG10
Genes (5): TMEM139, C1QL1, PEG10, CRYAB, AKR1C1
